Paper: PMC7881404
Gene lists read by software from the paper's tables and supplementary files (Rummagene). Names were converted to human gene symbols, whatever the organism studied; row order is not kept.

Column: GHFBB-13-S60.nxml--Hub_bottleneck
Caption: and betweenness centrality were selected as hub and bottleneck nodes, respectively as presented in **Table1**  The top 20 nodes based on degree value and betweenness centrality were selected as hub and bottleneck nodes with differential expression in CD blood and intestine compared to control. CXCL11, GZMB, IL-15, IL-17A, IL-23A, TBX21, and TNFAIP3 had common expression in CD blood and intestinal tissueBloodAPOA1CCNA2CD28CTLA4CXCL11GZMBHIF1AHLA-AIL-15IL-17AIL-1BIL-23AIL-2RBIRAK1ITGA4MKI67STAT3TBX21TNFAIP3TYROBP
Genes (19): CTLA4, TNFAIP3, CCNA2, IL17A, IL2RB, ITGA4, IL15, IL23A, STAT3, CD28, CXCL11, IRAK1, GZMB, APOA1, HIF1A, HLA-A, TYROBP, TBX21, MKI67
